Paper: PMC10020087 (part 2 of 3)
Source: Rummagene, which extracts columns of genes from supplementary tables. Genes are given as human symbols even where the study used another organism, and not in the table's order.

Column: 41388_2023_2602_MOESM4_ESM.xlsx-MCF7sh-AS_ID
Caption: combined to obtain the most significant AS events (Supplementary Fig. 3A, B; Supplementary Table **4**)  Supplementary Table 4
Genes (1690): DEAF1, SH3BGR, PARP6, U2AF1L4, EED, GALNT3, RHBDF1, ZWINT, IKBKB, YWHAZ, GREB1, ACAD8, HMGA1, PTK2, METTL3, CDK5RAP3, SLC71A2, MRPL48, HMCES, ARFIP1, NTMT1, SFPQ, GNE, PPP2R2C, KANK2, TIAL1, MTCH2, TUBA1C, RBBP7, CHP1, ACBD5, H3-3B, TRIQK, VAMP1, BANP, MYL12A, ALG1, COMMD3, ARID4B, PGRMC2, HNRNPD, ZDHHC20, SEPTIN8, B4GALT3, TAF10, PSME2, XIAP, CREM, KAT5, MTARC1, RPL4, PIK3C3, DDX39A, CTDP1, ATP8A1, PKMYT1, TJP2, COQ8B, SC5D, SULT1A3, CARHSP1, CCNB1IP1, YWHAH, TEX2, MID1IP1, PAF1, HBS1L, HNRNPUL1, UBR5, R3HDM2, QARS1, RPL12, DNAJC10, ZNF561, PRXL2B, CAV2, NUP107, SLBP, ATOSB, KLHL8, PPP1R13L, PHLDB1, ZNF226, ESRP1, FAM86B1, INTS14, CLUH, RPL30, CCDC14, JARID2, CIRBP, RHOT2, NMD3, CCDC59, METTL23, SMARCB1, SRSF5, RPL3, CCDC159, CD24, PRR13, AP2M1, ZNF384, RALB, HMGB3, STPG3, TIMM9, SKIC8, BLCAP, UBE2E3, ATPAF1, PET100, TUBB6, EDEM3, PGAM5, PSMF1, CPSF1, GLUL, APPBP2, PACRGL, UBXN1, MORF4L2, FNBP4, ECI1, RAD9A, CNPY2, DAP3, ITPRID2, PAM, PTBP2, NOL11, CAST, PPP1R7, MAN2A2, BAIAP2, PMEL, UGP2, DLD, WDR20, NSMCE1, PES1, RNF38, LRR1, NDUFAF5, TTC9C, DVL2, ST6GALNAC2, CAMKK2, TBCB, ZNF664, GPR108, SPG21, ZBTB7B, NAA10, SCAF1, FBXL5, STK25, ZNF268, DNAJB6, PLPBP, CPNE3, BAZ1A, USP20, PRMT2, NBAS, TYK2, PAQR6, SLC25A11, PSMG4, CCDC51, YIF1B, CCT5, INF2, YIPF6, PAEP, RPL28, PSMC2, GPR155, PSMA5, ARHGEF1, NELFCD, NAP1L1, CENPN, NUCLEOLIN, MVD, CRYZL1, C12orf60, SNRPE, HTRA2, ARL6IP4, RXYLT1, ELOB, SLC30A6, ADNP, AKT2, CNBP, RAB3IP, TSLIG1, UQCRB, SCRIB, HNRNPK, BCL2L11, CYCS, UBE2D3, DDR1, ZPR1, FLII, LAMTOR2, TMEM138, SPINT1, ECHDC2, EPB41L1, NADK2, ERGIC2, CDH3, FBP1, HCCS, USP7, YTHDF3, AOPEP, GRB7, SMAD3, NBPF19, FLNB, RPL10, EXOSC7, DERL2, STX4, FASTK, MEF2A, RPL41, GEN1, TMEM171, MTERF1, RPL22, NAA50, CHMP3, AMN1, HIF1AN, ADAMTSL5, TOP2B, RAD51C, SON, NOL3, CELSR2, G3BP2, REX1BD, ACSF3, TMC6, CFAP20, MROH1, ATXN3, TNPO2, NUMA1, PPDPF, ETFA, STYXL1, AIMP1, C19orf25, ATP2B1, CCT6B, DPAGT1, TPD52, PDCD4, ZBTB22, ZC3H7A, PRDX5, EZH2, MARK3, TMEM14B, HP1BP3, NIBAN2, APP, RPL34, CIBAR1, TERT, OBSL1, TCEA1, GALE, NDUFB10, ORAI2, SELENOT, EIF3E, IQCE, ATP5MC1, ZNF419, GPT2, STARD10, GAA, SCAMP1, NLRP6, PARD6G, SAR1B, MRFAP1L2, SLC6A8, SMARCA4, HNRNPF, SLC8B1, RNF121, ZNF544, ESRP2, NAA35, ZCRB1, ZFP62, EXD2, ATXN2L, PLXNB2, GNPDA1, TPST2, GCSH, JPT1, ARSG, CTDSPL2, ZNF687, RPL29, BTD, ASNS, SLC38A9, WIPI2, CYP2R1, RAB37, EFR3A, POP4, IPO4, ABCB7, TRIM4, ATG4D, SSR2, GLT8D1, NT5C2, POT1, SELENBP1, COX6C, MKRN1, RAP1GDS1, RIOK2, USPL1, DNASE2, ZNG1A, DIS3L, RPL27A, JADE1, SDHC, DTL, RNF10, CALM3, SLC7A2, NPIPB4, RGS14, PICK1, PMS1, CAP1, SELENOF, RNASET2, SIVA1, VEZF1, MUC1, MYEF2, EML1, SAP30BP, DNAJA2, ZDHHC3, RPL6, MTHFD2L, PIK3CB, SMARCE1, MFSD11, GPRC5A, TPCN1, SMARCD2, SEC11A, TEDC1, RPL26L1, BTC, PDCD10, HMG20B, RAB43, CNOT8, COPZ1, POLR3E, CCAR2, EMP3, MRPL23, MAP2K6, FBXO21, GPR143, EEF1D, YY1AP1, METRN, LRRC8E, ABCF2, SNX11, TKT, SHROOM2, NUSAP1, BCLAF1, CPSF4, NDUFB1, ZNF480, SSR3, RPS7, PDCD6IP, APOBR, DEF8, OGDH, DDAH2, SRSF7, TM7SF3, SLC30A5, REEP4, SUB1, DCUN1D2, SNRPD1, HEXB, ELOC, TMEM70, TTF1, LLGL2, RPL7, SCFD1, GUF1, CCNA1, ZNF638, RAB26, PEA15, SLC9A6, BCL2L1, EIF4E2, STARD3, RPS27A, PPP3CA, STX16, CAPZA2, HMGN2, RELCH, TROAP, PSMC1, NTPCR, DLG5, ATL2, HNRNPC, GUCD1, MMS19, DPY19L3, PDCD6, SPCS2, ZNF506, GRSF1, RPS3, DSP, IKBKG, MDK, TTPAL, SYNCRIP, KIF21A, PNPLA8, TATDN1, CAPN1, LMBR1, WDR3, TANGO2, SLC75A1, CYBA, AK2, VDAC2, DTX2, NUP98, TMEM91, TMEM9, BRI3, NCAPG2, SERP1, ZCCHC7, AURKAIP1, RPL38, GNB1, SLC37A4, PSMA4, MECR, TFIP11, VIRMA, ELOVL1, ARFGAP2, COPS7A, TSN, SKA2, TRPT1, PDIA3, AFMID, EPN3, TMBIM4, SNF8, RPL32, POR, HNRNPH1, GAB2, DIAPH1, PRELID3B, SPIDR, HILPDA, TAFA2, SETX, SOS1, JMJD8, KXD1, ARMC10, NR1H2, PRPF40A, HGS, LMF1, FOXRED2, GSTK1, SMTNL2, FAM111A, HNRNPA1, LEPROT, METTL8, IGFBP2, NARF, LARP1, FPGS, SEL1L3, CTNNBIP1, LARGE1, PNISR, GRHL1, CENPT, INTS8, AP2B1, PCBD1, SCAF11, SMUG1, SPPL2B, TOR1AIP2, KMT5B, RRP7A, IRF2BP2, PPM1A, FOSL2, UBC, UBB, ADH5, ADAT1, MADD, KIF12, ORMDL2, PAN2, RNF146, PHKG2, LCAT, NDUFV1, INTS2, SLC12A9, ATP1A1, HIF1A, NAGK, PKN1, UBA5, SLC25A29, PARP9, RAB29, CCDC32, GNAS, DNM2, VEZT, LSS, ZBED1, TBL2, SLC19A2, GATD1, TMEM208, SEC31A, EIF3L, NVL, YIPF5, MAP2K5, TBC1D5, COA5, LMAN1L, ZHX3, PRNP, HUWE1, C19orf53, CPSF7, ZMYND11, ENSA, PAICS, INPPL1, USP34, MRC2, BCAS3, SP3, RCE1, DEDD2, RBM14-RBM4, RPS14, MTRF1L, B3GNT4, ZNF160, ZNF688, ARPC1B, IMPDH1, LSR, SELENOO, PRR7, ITPK1, NDUFC2, SHISA5, PITPNA, OSGEP, KDM6B, SQLE, NBEAL2, OAZ2, TK1, ERF, NTAN1, MCM5, GLCCI1, RAB17, BOD1, ELMO2, COX15, PABPC1, RBM8A, POC5, PTS, POMT1, MRPS16, FIGNL1, CSDE1, NCAPH, FAM107B, RO60, FXYD3, CLIP1, ARL1, TEX30, AOC2, ACTB, MRPL36, UBE2E1, SCP2, TMEM64, ZMYND8, ZNF20, PAIP1, HENMT1, MAP4, TXNDC17, MTA2, MTIF3, LGALS8, SEPHS1, ZNF256, WDR25, SNX5, NIT1, SUPT20H, DGKZ, TIA1, AZI2, TXNRD3, KCTD1, DHRS4L2, CFL2, NACA, PQBP1, GNS, CARD8, FGFRL1, YBX1, NIF3L1, CDC34, FDX2, FAM234A, UBA52, KLF7, RSL1D1, SCAF8, CDKL1, NUP205, SSBP1, UNC13D, ERBB2, UBP1, MLPH, ATP6V1C1, SMURF2, AIG1, MTRR, DHX9, RC3H2, MRI1, RASGRP2, TIMMDC1, CUX1, LITAF, SNX1, DUSP10, GCA, C4orf36, AP3S1, HRAS, DYNC1I2, MSMO1, ANXA11, RANBP1, RABL3, NR2F2, RPLP0, NEIL2, SLC37A3, EEF1A1, DPM1, DCTN2, POLR2I, SHH, CCDC90B, FAM3C, TFDP2, MTERF4, EBAG9, TCP1, ENDOV, MAF1, SLA2, MARCHF6, SMARCA2, AKT1S1, NCS1, SPATA33, EIF4A2, SYTL2, DCAKD, CPLANE2, SYVN1, SAMD11, OSR2, ILF3, RPS10, ORMDL1, RTF2, PIGX, ELP2, DBF4, TMEM120A, TCF25, PCBP2, ATP6V1H, RRP1, AVIL, RAN, DDX5, FUS, LMBR1L, PAPOLA, ERI2, TMEM237, MLLT10, CA12, MIA2, ANXA6, MAGED2, FAM120B, SREBF1, SLIRP, ADPRM, ST3GAL4, ZFAND6, DTWD1, RPL15, NQO1, BABAM1, PGK1, PRXL2A, NT5C1B, HNRNPDL, ARPP19, BIRC2, ABCA2, RUBCNL, USP4, LRRC27, GEMIN2, SLC44A1, MPPE1, UBTF, GLYR1, MRPL43, MAPK3, RAP1B, FOXI1, SNX6, CMTR1, NDUFB2, DEDD, PTGES2, RAB10, TMEM50A, SVIP, MRPL33, CKB, HMBS, ENTR1, ATG7, TPGS2, LCORL, NEK6, RAB11FIP3, MRPS28, CACNB3, CHAD, B3GALNT1, COPB1, KIF1B, PLA2G12A, PFDN6, NAPA, ATG4C, NUDT1, COA8, MTERF2, ALKBH6, CSAD, TMEM248, ROBO1, CNOT9, MCMBP, MTSS2, KHDC1, ANP32A, RBM3, RBIS, PLEKHA7, UBXN6, EPHX1, LIMA1, IARS1, EIF2A, LRRC28, YPEL3, PMEPA1, DUT, LDHA, LRFN3, MAP4K3, ALG13, SLC11A2, ANKRD10, LTAP1, ATF4, UFSP2, SBF1, RRAS2, CUL3, RPL8, PLS3, SMG9, TSPAN14, MORC2, MRPL51, PREX1, ABI2, SF1, HMGN1, GABARAPL2, FAM228B, ACOX1, SLC25A44, LOC102723553, HMGB1, BBS4, CHST15, SERGEF, IBTK, GDI2, RACK1, ZMYM2, RARA, NECAB3, MCUR1, SLC25A3, MAPK9, PSENEN, TMEM258, CELF1, PTPN1, PKIB, SCMH1, DDX17, PPP1R13B, API5, CGRRF1, REPIN1, GPBP1L1, QDPR, IPO9, PIEZO1, IRX4, RABAC1, ACSF2, CMC2, G3BP1, TUBD1, MRPL9, CCNL1, CD151, AP1G2, WTAP, ZNF512, MIX23, LGALS1, TLK2, SLC50A1, DMWD, SRR, RPS15A, BTBD3, MRM2, SET, TFRC, SNRPA1, SYS1, FBLIM1, DCAF8, INAVA, PSEN1, ADAP1, RPL37, THOP1, XPOT, ZNF821, TCP11L1, DOK7, ABCC5, CHKB, AFDN, GPC1, STX1A, TM7SF2, RHBG, PROCA1, BZW1, AGAP3, HMOX2, TAX1BP1, MGRN1, PPIG, SLC39A10, ADHFE1, RPP30, NPC1, KIF22, RNF14, GGCT, NAMPT, RBM39, TM9SF3, CDV3, SRSF1, INO80E, NOLC1, OARD1, LEPROTL1, NONO, EEF1B2, SDHAF2, HDAC2, FAAH2, ZNF75A, ANKS3, CEP170B, WAPL, IRAK4, RNF114, PPP2R5E, AGPAT3, GPR137, UBE2V1, NME3, MRPS7, CUTA, ZNF317, TOMM7, RAC1, NECTIN1, CYBC1, HDAC7, OCIAD1, THBS3, CYB561, TOMM20L, BTRC, GSE1, TPD52L1, CALM1, TGIF2, RPS2, ZNF280D, CHCHD10, ZCCHC9, C17orf75, COX7C, ATL3, SCAP, CD55, SRRT, PTPN4, SHMT1, CTBP1, PRMT7, DNAH14, CHD6, SFXN2, DET1, GAR1, SULF2, TMEM229B, PLEC, WWOX, ABCB8, UFD1, PSAP, TMPO, WDR6, SFXN4, YAF2, CTSB, MACROH2A1, GRB14, FAM120AOS, XRCC3, WDR53, ZNF566, MARCHF7, MAPKAPK3, LIMD2, GOLGB1, COQ6, TSTD1, PARP2, RPAP3, MAPK8IP3, CDK4, TMEM259, WWP2, SDHA, CPNE1, SPECC1, ZBTB14, EPS15L1, TMEM230, PPID, UBAP1, SPATA20, ITSN2, DNPEP, ARF3, APLP2, EEF1G, CD63, MPV17, RNPEP, TFAM, CLN3, CLASRP, ACAP3, TENT2, OPTN, TRIM32, C19orf12, RBBP8, ANAPC10, METTL26, GTF2I, ELK1, NPEPPS, MGP, CNDP2, ACIN1, PLCG1, SRI, CXXC5, MRPL28, FBXL8, ST13, SYBU, H2AZ2, GLMP, OGA, SLC39A9, TSC22D3, ANKRD28, PWP1, TCF3, BCAP29, CALCOCO2, RBM12B, SAP30L, COX7A2, SMIM14, PPM1D, KCTD10, IDH3B, SGSH, ARMC1, DPP3, NUP214, ZNF608, RPS19, IMMP1L, RPL36A, RPL22L1, SF3B1, MAP3K1, SNRPD2, AMZ2, TTC21B, SLC7A5, S100A16, HEXA, NUDT22, DGUOK, VPS29, IRF3, RHOC, RPL17, DCAF6, ATP5MJ, NME2, NUP85, ABL1, DNAAF3, VCPKMT, ADAM15, ZFYVE16, ECHDC1, TMED1, PEX11A, PIMREG, MGST1, SYTL1, SLC35H1, OSBPL9, PDLIM2, NDUFB11, WBP2, APH1B, EIF1AD, DNAJC2, FZD6, HFE, FIGN, ZNF596, HMMR, DPM3, ABCB9, SERPINA1, EIF4ENIF1, PDXK, ANAPC5, TNFAIP2, PTCD2, ZNF101, CHD3, ETHE1, TAF6, TBC1D14, ZMAT2, FAM168B, ECT2, MINDY1, GLI4, BCS1L, RGS11, PTPRF, GMNN, ATPAF2, GPN1, ZC4H2, SLC6A14, SHOC2, BRD8, QTMAN, SDR39U1, PRTG, TRPC4AP, NAALADL2, TMEM127, CSNK1A1, ACP1, RNASE4, PAXX, CNOT2, RAD51AP1, NUBP2, SLC35B1, MEF2C, STK24, AMD1, EMD, EMP2, GPI, POLE4, NFKB1, TNFRSF25, VRK3, EIF4G1, POLR2H, WARS1, TATDN2, MSANTD3, GDE1, XBP1, ARRDC1, STXBP2, DVL3, FAM47E-STBD1, COX11, DECR1, APEX1, PABPC4, SIKE1, KCNT1, CDC45, SERPINB6, BCAS4, PCLAF, HERPUD1, GCLM, DPH2, CAMK2G, H4C14, PUS3, POM121, PHB1, FXYD4, CDK2, TRRAP, HIPK1, NAXE, BCAP31, ZFYVE27, ITGB1BP1, MZT2B, KCTD13, TXLNG, RAD51B, GUK1, ZBTB35, MELK, SLC26A6, RPL23A, DIPK1A, FXR1, PTMA, FTH1, STK11IP, CEP78, ELAPOR1, NGRN, DCTD, EVL, MYOM1, PTPA, ZRSR2, GIPC1, RAB5B, MYCBP, ISG20L2, MBNL1, CFL1, TXNL4A, ZWILCH, TEAD2, MRPS22, KTN1, FAM3A, EIF5, PHF19, DNASE1L2, ZSCAN5A, MYL6B, LYPLA1, SP1, SNX8, GPR19, RPSA, PCNP, NOVA1, TP53I11, IAH1, TOX4, DCAF7, ARMCX2, PXN, GRHPR, S100A2, FBXL16, ASAP1, POGZ, ATF7, XRCC4, TSFM, ODF2, RNF141, SMIM12, PC, HSD17B4, RNF41, TPT1, NHERF1, TOM1L1, SPNS1, RAB11A, GGACT, MATR3, CDC27, SETDB1, ENAH, ALKBH2, SEPTIN2, KLC1, DMKN, ABCC3, ATP2C1, NCOA3, ABCD4, LMAN2, MRPL34, NOSIP, MRPS6, LY6E, RBBP4, THAP12, TGIF1, GSPT1, GPAT4, RNASEH2B, PLCXD1, SMIM7, PARP8, LRRC61, DGKA, DTNA, MIEF2, GRAMD1A, MUTYH, LRRFIP2, PSME4, SEPTIN9, MGAT1, CTDSP1, CLNS1A, CCND3, TMEM161A, ACADVL, MCU, MTHFS, IRS1, RBM4, ZBTB43, ARHGDIA, RPS6, SGMS1, LSM5, RPL9, GLG1, CKLF, PCID2, ULK3, MRPL55, ARF1, NRP2, NKRF, ICA1, DKC1, RBL2, FYTTD1, THYN1, STMN1, CHM, CIZ1, RAB15, TRAPPC2L, MOCS2, NDUFS8, NNT, PPP1R14B, VMP1, HCFC1, DCAF11, ATP13A1, ZFAND1, CBFA2T3, CA2, GORASP1, YBX3, LETMD1, UBAP2L, PHYKPL, BMI1, DDX54, NUDT17, NCOR1, PRUNE1, CLU, OLFM1, CHMP2A, NF1, ALDH16A1, PEX2, ATE1, HNRNPH3, RPL31, KPNA1, MAP7D1, PIP4P2, MRPS18C, SELENOW, TCAF1, TPRA1, ALCAM, PLAAT3, NUP93, RPL7A, CRB3, TMEM141, RPLP1, GRINA, MYOF, EOLA1, UBIAD1, UMPS, LYRM7, CLSTN1, FGD3, SCARB1, PI4KB, RNFT1, SUPT7L, CDK10, OTUD5, LAMB2, DOCK6, NPC2, PKM, CTNND1, RPS15, HSPA9, GAPVD1, ANTKMT, MAPK1IP1L, PPIP5K2, SPOP, NME4, GATA3, ANKMY1, MICOS10, CCDC88C, PIGV, DHDDS, MRPS11, PRKAR1A, SUMO2, LANCL1, UGDH, TMEM147, VAC14, ATOSA, POLR2E, IQANK1, GABARAP, MSI2, GANAB, USP22, ZNF92, NKAPD1, TP53INP1, IGSF11, LTBP4, DNALI1, MAX, KLF16, ATF6B, JKAMP, EOLA2, SLC16A3, TRIM28, ASCC1, PAWR, PTCD3, TMEM106C, JPT2, TMEM18, TMEM260, SLC38A12, AURKA, ATP6V0E1, ELP3, ARPC4, EIF2AK4, COX4I1, GTF3C1, ANXA2, MRFAP1, SKP1, SLC1A5, CTNNA1, TLE4, HECTD1, HEATR6, SLTM, RPE, JDP2, NFKBIA, FMC1, EIF1, CCDC47, SNRPB, TSPAN3, ICMT, MAL2, SNAPC5, DCPS, PGAP2, CYREN, ZFAND2B, HNRNPA2B1, RPL23, ISG20, COMMD6, AMZ1, GAS2L1, ATP5PB, MON1B, ZNF84, INTS11, RBM47, POLR1B, DHRSX, MTDH, EFNA1, CLDND1, RIC1, ANKRD12, ZSCAN9, CALU, MORF4L1, ST20-MTHFS, INTS1, MEAF6, CD47, TRAPPC5, MYL6, ACP6, KATNIP, SPAG1, DDX56, ANAPC11, EIF3M, LAMP2, TMBIM6, HDGFL3, BAX, VPS51, TAF1C, SH3BP5, AK4, CD81, AKR1A1, RASSF4, CCDC78, COX5A, PSMD7, PARK7, MAZ, MPDU1, NOL8, THTPA, RBPMS, TJP3, EIF4B, P4HB, ZNF12, DAZAP2, GARIN5A, PSME3, USP8, NCOA4, NUCB2, AREL1, ZNF281, ALDH5A1, ARNT, RNF2, C5orf22, RPL11, FAAP20, RIT1, RMDN1, CCDC92, OFD1, PIK3R3, URGCP, POLE2, CHRAC1, RIDA, BTF3, NDRG2, VPS41, MKLN1, DDX6, ZNFX1, TAF11, RPL13, SPATS2L, PFN2, ODF2L, MNX1, CEP15, XPO6, THOC2, MRPS33, RALGAPB, ZFP90, ISYNA1, PPP2R2A, PYCR1, HNRNPL, SRSF3, VDAC1, RPS24, RFXANK, ANAPC15, SLC25A32, HSCB, POLI, SRRM2, ENY2, BCL9L, MCFD2, ARID2, PPP6R3, PDCD2, LMNB1, SELENOP, GFRA1, SP100, DMAC2, AP1M2, DRC8, DBNDD2, IFT38, SDF2, TMEM59, SNX17, VEPH1, NPTN, SERBP1, MARS1, C12orf76, TIMELESS, CABYR, WDR59, RNF40, GCDH, DIS3L2, JUP, ZFTRAF1, NUP62, ING1, OS9, EIF4G2, DUSP12, SEC22C, C11orf58, CTNNB1, CREB3L4, DCAF17, C15orf40, QTRT1, KAT6B, TCP11L2, BCOR, PHF23, TRAF3IP2, SH3GLB2, MIS12

Column: 41388_2023_2602_MOESM4_ESM.xlsx-MDAsh-Gene_name
Caption: combined to obtain the most significant AS events (Supplementary Fig. 3A, B; Supplementary Table **4**)  Supplementary Table 4
Genes (1744): ZNF133, PLD1, ZNF384, ANKRD9, ZNF584, SHMT1, CAPN1, RPL10, MEMO1, ATG13, TATDN1, SAE1, ATP11C, ZNF267, NDE1, C15orf40, VEZT, PTMA, UBE3A, LIMS1, HMGA2, HMMR, MOCS1, CSNK1G3, SDHAF2, PFDN5, AGFG1, ZNF92, RHOBTB2, ABHD14A, SLC3A2, POLL, DIS3, DBI, MAP3K8, RBM4, RAD17, PCNX4, PHACTR2, CDCA7L, ALG13, EBPL, TNS4, CCND3, CYP51A1, LZIC, CTNNA1, ATG5, VAPA, CCAR2, PTCD2, DDX6, ACADVL, URGCP, RXYLT1, PLAT, MFF, SNX6, AP5S1, RPL7, DLG5, AK6, TBL2, NUP205, DGAT2, AP3S2, SMG9, GNAS, FAAP20, CCDC88A, STT3A, TCP1, SPATS2, TINAGL1, GIT1, RPL10A, TCF7L2, XAGE1B, SAT2, ZNF644, DXO, RPF2, SLC5A6, COX7A2, CCDC7, ASXL1, PRXL2A, PAIP1, ANTXR2, KPNA4, FKTN, SRSF6, DPYSL2, PSRC1, ITPRID2, RAPGEF1, DUT, TPGS2, MRC2, GPBP1, DHX34, APOC1, IGFLR1, CTDSP1, CDC16, NFYA, OTUD5, CIBAR1, RGS3, MAPKAP1, SCNM1, HDAC7, NMT1, ABTB1, SRSF3, OGFOD1, CDH11, FOXN3, GPATCH2L, ANAPC11, STX1A, CRACR2A, INTS11, OGFOD2, TMEM222, NDUFB8, CDC25B, PAPSS2, TFIP11, GSPT1, GRSF1, IL15RA, P4HA1, NDUFB2, TMEM126B, NAA40, RAD51B, ISG15, YJU2B, SEPSECS, UIMC1, TAX1BP1, THYN1, MIF4GD, ENSA, SEPTIN8, BBS9, HEXIM2, NVL, DEPDC1, RBM8A, DYSF, SLC35H1, KCTD10, BCL2L1, TPRKB, SLC43A3, ZNF544, GGT1, RBMX, ARHGAP29, TRA2B, TAF6, ZNF841, PLLP, NUF2, TDRKH, NNT, NIT2, CUTC, SMURF2, DHRSX, GNB1, RAB5IF, UBE2F, PUF60, STAP2, TBC1D7, FKRP, RFFL, ATP13A1, HNRNPD, BAX, VAC14, COX6C, ATF1, TIPIN, DRC8, PFDN1, PSMC2, NME1, LRRC75A, SDAD1, CREM, CDPF1, ALAS1, IKBKG, CNIH1, PLSCR3, CRADD, CLU, KRT80, GORASP1, IMMP2L, CDCA3, PPA2, MRPL48, PIMREG, SWAP70, CASK, IFT38, PAWR, SRGAP2C, SEL1L3, WRN, SDC2, INPP1, TOMM7, CEPT1, RNF220, DPH6, TTYH3, PDXK, ARHGDIA, SNRPD1, RUNX1, SLC16A3, FKBP8, GCA, ZSCAN5A, ATP13A2, NSRP1, TRIM65, ALDH3A2, PLEKHS1, BRD7, CMKLR1, ENAH, ABHD12B, BOD1, CDS2, ATXN2L, SAFB, TPD52, BAZ2A, EXOC1, ARFRP1, NIPA2, PCID2, EIF2B2, RABL3, RPL13, HM13, CYRIB, G3BP2, PRCD, CCNL2, STK36, UBB, GLI4, ITGB2, PGAP2, DNASE1L1, PLRG1, MYEOV, FLAD1, CDIP1, RPL27A, RTCA, FBLIM1, RPSA, KPNB1, ARRB2, PUM2, CCDC102B, AP3S1, LIMCH1, CFL2, LRRC8A, ARMCX2, PCBP2, POLR2B, SUOX, EIF3E, MGLL, DMAC2, YWHAE, CCDC32, NFIX, MTIF3, ACAD8, DDX24, CDK5RAP3, STK24, ARL6IP4, ITGB1BP1, HAGH, PQBP1, KLHL24, SAP30L, PDLIM2, OCRL, CMSS1, LIMA1, TAOK3, ADCY3, KAT2A, SUV39H2, MOK, ZNF611, UBE2G1, CLIP1, RACGAP1, SAAL1, SMAD3, MRPS18C, SETD5, MYCBPAP, LETMD1, C3, SLC7A5, PSME3IP1, AK3, MCFD2, GLIPR1, ZSCAN25, ALDOA, CMC2, ARHGEF3, RNF41, POT1, PPFIBP2, DAPK1, ORMDL2, ALKBH3, POLA2, TUBB6, DOCK10, POFUT4, STAMBP, TMTC4, ING4, GTF3C2, NUDT1, NOP56, FNBP1, SNX21, ODF2L, KIFAP3, ZNF692, COL8A1, AGPAT3, CCT6A, PPP1R7, CREB1, PPHLN1, MED15, PTBP1, PLCG1, TMEM63B, ENY2, PABPC4, SLC4A2, TATDN3, DNPEP, PEX2, EDEM3, ATF4, NEDD4L, RBBP8, KRT8, VCF1, NOP16, PNPO, EXO1, OTUD3, CDK10, ELP2, GPX4, SUB1, EFTUD2, ZNF226, MR1, CNOT10, SAMD1, ERP29, GOLM1, NTAQ1, PRR5L, MRPS28, UBXN8, TREX1, CDV3, RPS21, UBE2H, AK1, CMBL, CEP78, TFRC, ICMT, PPP3CA, PDE5A, NUP50, BRPF1, ZNF506, SSBP1, GFM2, RNF146, PPM1B, DBNDD2, GPBP1L1, SMC1A, MRPL55, ORAI2, PHF14, VGLL4, RNF8, ZNF530, ANAPC15, RBM12, ZSCAN26, PDGFC, POLR3E, DGCR8, FYN, CSTF2, TMEM120A, FRMD6, MOV10, FSAF1, TAGLN2, TGFB2, MOB2, CABIN1, RBM39, TMBIM6, ASNS, RALBP1, POLR1A, CHMP2A, CTDSPL2, GALNT3, ADGRG6, YES1, TMEM11, ZNF274, EXOSC3, PIEZO1, IRF3, ZMYM3, INO80B, PRDM8, BOD1L1, POLR2E, TRMT2B, LRRC17, DCTD, P4HA2, SLC25A46, RNF10, CASP9, NCS1, ZMYND11, TPM1, BFSP1, CLDND1, SPATA20, RPL7A, YDJC, RSRC1, HES6, BUB1B, THAP12, TANC1, UBR5, IL18, SETD1A, MBNL1, TMEM45A, ST3GAL1, TFG, JMJD8, CALCOCO2, CLIP4, TBCA, LSM14A, UFD1, AURKA, ST7, ZNF7, FAM50A, AP2B1, EFCAB11, RAB11FIP5, SF1, TMEM39B, DNM2, ERMARD, ARPP19, REX1BD, NMU, ZHX1, ABLIM1, DGKQ, TMEM9B, TRMT6, ORC4, USP39, JPT2, NOL3, COMT, TRAPPC13, ZFTRAF1, NCAPG, PSPH, PPP1R2, APEH, LRRC20, NDUFA5, RPL22L1, MBD1, PUM1, VPS51, CDC7, MRM2, SIRT6, MFN1, CCSER2, ZNF140, PGM3, SC5D, TAGLN, OPTN, TIA1, RAP1GDS1, UNC13D, CCNB1IP1, XPO6, ITPA, ADGRG1, PDIA3, MCM8, CAMKK2, DKK1, CNOT8, HNRNPUL1, ZNF655, COL13A1, TUBB3, NFYC, UBE2J2, SLC25A22, EIF3K, ZSWIM7, AKR1E2, BBIP1, TLE3, MAP3K12, CAPZA2, MED6, SCRN3, SLMAP, UBE2D3, FAM3A, PYM1, TRIM47, NAMPT, ALG8, AKR1A1, GIPC1, GEMIN2, PSMB8, KMT5B, YWHAZ, WDR53, STK25, HNRNPL, TMEM218, RPS16, FIP1L1, LY6K, SEMA3C, CYREN, ZNF317, LPAR1, ASAP2, MAGED2, S100A2, KPNA1, PPP1R13L, EVI5, GNS, ENDOV, EMC4, HNRNPC, RHOT2, BPNT1, RNMT, UQCRB, HMOX2, MTDH, DNAJB6, ZNF76, CAGE1, ALDH3B1, ERVK3-1, PARL, TTC19, EIF3H, ARPC4, STK32C, MXD3, EPS8L2, HP1BP3, LOC102724594, PSMA4, EVI2A, CARHSP1, SRSF10, RCCD1, CPNE5, SLC75A1, COA7, DOCK9, RABAC1, CARS2, RAB11A, TMUB2, FAIM, SNRPE, PTS, MND1, NAP1L1, SVIP, IDH3A, RNF14, STX8, RPS6, TMEM248, DBN1, S100A16, NECTIN3, TMEM59, ICA1, IMMT, SRRM1, ARIH2, GCFC2, PREPL, MRPL51, ROGDI, GPR137, ACOT7, ELOVL1, ECHDC3, CENPU, PRC1, AGFG2, GALK2, POLG, ECT2, POPDC3, HDHD2, ATG4C, NR2C1, RIMKLB, MNAT1, RPL8, DEF8, HPS1, MYL5, RERE, SKA2, RUSC1, MRPL43, ERBIN, RPS15A, RLIG1, ATP2A2, SRP19, EDIL3, UBAP2L, RHOQ, C19orf25, CHD3, CCM2, YY1, TM7SF2, SBF1, DPH2, TRMT1, DERL2, SNX5, FBXL5, ADAT1, SS18, ARL16, DUSP6, EFR3A, GUK1, SNX1, NUP62, PPIA, PTGR1, SP3, PYCR1, C19orf33, ESYT2, KANK1, PCGF3, CTNNBIP1, CD163L1, C8orf58, PTPRF, IPO9, CENPV, ZDHHC2, SCARB1, PNPLA8, POLE4, QTRT2, RAB37, PHB1, RNF145, TBC1D14, C4BPB, ELOC, TMEM33, KLHL2, CCNQ, EIF1AD, SMC2, IKBIP, DDX19B, NME3, AGTPBP1, CARD8, ESAM, TRMT10C, CD59, CPNE1, ERBB2, TXNL4A, TMEM138, EIF2AK2, CDC42BPA, BLOC1S1, C19orf53, MED31, OARD1, SLC35E2B, NFIC, ZNF664, EBAG9, CHUK, ABI1, NT5C3A, POLD2, IFI16, SLC8B1, KXD1, C6orf89, RAPH1, DAG1, PRMT2, NELFA, CD63, RAD51AP1, SETD2, ZCCHC9, SLC35A2, DIABLO, CNBP, MATCAP2, RPL36, CENPN, DHX8, DCAF15, HCFC1R1, DDR1, ME3, ARRDC2, PLEC, UGGT1, RPS19, ATP5F1B, NAV3, BACE2, CISD2, COA8, KHDRBS3, MBD6, ATP6V0E1, CLUH, VGF, PTPA, SYTL2, ATOSB, TIFA, PITPNA, CCNH, LYPLAL1, MRPL2, TAPBPL, PSME3, SDCCAG8, UQCC5, ATP2C1, TMEM175, HDHD5, UTP15, PARK7, SMAD5, RMDN1, IFT172, STMN1, FKBP2, RACK1, SLC7A6, WDR13, PSMF1, MCMBP, XPNPEP1, IFT22, ZNF264, EDRF1, ERRFI1, BCL9L, SEC31A, SUGP2, RPL28, PXMP4, WDR45, TPST1, ZNF84, SMIM12, SZRD1, DYNC1I2, MRRF, PRSS16, WIPI2, SYMPK, ARF1, RAD18, TENM2, TRAPPC6A, CKS1B, MSANTD3, COPA, RPAIN, HBS1L, LRRC14, APEX1, RPL26L1, ANAPC10, PLXNB2, MGST1, ZMYM6, SLC37A2, EBP, NRGN, RNF2, PIP5KL1, OCIAD2, PCNP, ZFX, ZBED11, INO80C, CUL3, KRT7, GTPBP2, DTL, LAMA4, DPH5, LOC102724023, TMEM192, EIF4A2, NECAB3, SRR, CHST11, HSPH1, NTMT1, TRIP12, LYRM2, MYOF, S100A6, ERGIC2, CTNND1, MOB3A, FMNL2, TMEM70, HSCB, PIGG, USE1, GOLGA4, FAM120AOS, SLC35B1, APP, TSPAN17, CCHCR1, MAZ, B9D1, PACRGL, RNF182, TRIM8, HDLBP, ST6GALNAC6, C1orf52, PHF23, BCL2L13, PSMA1, GP6, KIRREL1, SPTAN1, RABEP1, FAM222B, USP28, TMEM263, USP24, CLDN12, UBE2D1, TECR, GPRC5A, IFI44, NUDT21, ZNF589, ANXA3, RETREG2, MACF1, CNDP2, FHIP2B, TOMM6, B3GALNT1, TKT, XIAP, PANK2, ULK4, NUDCD1, H3-3B, WSB1, SEC22C, RNF167, ASNSD1, UBE2V2, RPL23, MRPL17, RARG, UCHL5, UBE2E3, GTF3C1, GEM, NCEH1, ZNF195, UBE2O, POLR2G, GORASP2, CSTF1, DPP7, ZFAND2B, RNF6, PUS1, ALG1, STAU2, MLH3, ANKRD10, NDUFS7, MRPL9, TMEM208, SNX14, OSBPL9, DDX41, FNDC3B, INO80E, DUSP3, CCDC69, EIF2B4, LYN, LRRC42, ZNF345, ARID5A, COQ8B, API5, CACYBP, SRRM2, MPDU1, EIF4G1, TRAPPC2L, TMEM39A, SLC25A37, GPX8, INPP4A, KBTBD4, WTAP, BRD8, UFSP2, LRP1, AKR1B1, COMMD3, ALDH1L1, NDUFB10, ACYP1, SLC25A3, PHTF2, PPP1R12C, SMARCAD1, CD9, EMC1, ATP2B4, RAB5B, TIMMDC1, BUD31, SKP2, NFE2L1, ATP6V0D1, SOCS6, ORAI3, CENPX, JPT1, DEDD, METTL26, MIS12, COA5, TADA2B, HCCS, CHEK1, ZC3H8, NME6, ZNF410, ENTPD6, RBM23, NRDC, MDK, SNAP29, C17orf75, PLEKHM2, SCAP, RCOR3, DPP3, EMC10, PAK1, PGRMC2, PARP3, ETV1, GOLM2, ILRUN, BTBD3, DIAPH1, NDUFC1, POLD4, EIF5, MTA1, EIF2AK1, CHST15, DBNL, CTBP2, NR1H2, ARHGAP11A, RNASEH2B, RBM7, LY6E, IVNS1ABP, PTPN1, STX18, TMEM170A, AXL, CHTF8, MED8, SNF8, GALE, TRIQK, FASTKD3, SLC52A2, TBCB, SMAD4, WFDC3, TTC33, MCM3, ECE1, FMC1, EEF2KMT, GALNT10, RSL1D1, C12orf76, LYPLA1, ANKRD13A, TCF3, MFSD12, ETFA, ACP1, USP6NL, MGAT1, SP100, ILF3, GCLM, HACL2, PKIG, TFF2, MICOS10, USHBP1, CD46, FUZ, PHF10, NARF, PKM, ZFAND1, TDRD3, REXO2, YIPF4, METTL23, NUMA1, CGRRF1, PPM1A, PCYT1A, GBP3, MRPL19, ZNF706, RESF1, MDH1, RARA, HNRNPH1, MTMR2, LIFR, ASCC2, MROH1, RPS14, ERGIC1, ZFYVE16, SREBF1, BSG, ZDHHC4, SCYL1, PPIL3, NHSL3, PPP3CB, KIF15, GAB3, TRPT1, SERPINB6, RABGEF1, STK16, DDX5, POMT2, ETV4, NPC1, SMIM19, SCFD1, NEK6, TVP23C, CAP1, SMAP1, REPIN1, COPS3, RO60, INSIG2, PLEKHG2, RPLP2, PODXL, TGFB1I1, APPBP2, ATF7, LYSMD4, SLC39A10, NOL11, LEMD2, FDPS, TMEM116, KIF2A, SPINT2, RHEB, INTS7, GPR146, INTS8, RPL31, NOP58, VCF2, SET, EPOR, BDH1, TMEM45B, POLR2F, RTKN, PAXX, FMR1, CYB561, TANGO2, MTHFD2, SELENOW, MATR3, CADM2, SYNGR1, RCAN1, DLST, COX15, DPM1, CSNK1E, LCMT1, LMO7, SLC50A1, SMIM30, FBXW4, NUSAP1, PRMT5, RPRD1A, FLYWCH2, RBBP4, PMP22, PABPC1, AHCTF1, UCP2, QDPR, RNPS1, NTPCR, DHPS, SMIM14, SAP30BP, ARL6IP6, DNAJC10, YIPF5, AMDHD2, TANC2, LAMA5, TASOR, TMEM14B, NCBP2, ZNF638, ZBED5, TRAF3, MAD1L1, CHAMP1, SP1, SLIT2, TM9SF3, MRPL28, VPS29, USP34, BANP, EIF4E, EXOC5, LGALS8, SLC35A5, RAB6A, MRPS33, PGGT1B, MORF4L1, TBC1D10A, CASP1, SLC61A1, WDR41, DDA1, TRMU, HIBCH, IAH1, SLC39A13, AUP1, CLPP, KLHL7, E2F6, PRPF40A, CLNS1A, DNAJC5, STX16, QTMAN, RPS3, DHDDS, KLHL5, SFR1, PDLIM4, ARFIP1, TAF1D, CDHR3, IP6K2, RRAS2, DCTN5, NOP53, ELP3, EHBP1, UHMK1, RPL6, ZNF91, LARP1, MEST, SPSB1, ST3GAL4, PLSCR1, PROSER1, TPT1, SPATS2L, FUT8, PAM, SLC26A6, TMEM167A, USP3, SEPHS1, TRAPPC4, WDR33, ATG7, GRK6, ADNP, ACIN1, PRKAR2A, MLST8, TIMM13, RPL32, SUN1, ZNF776, PRPS2, DPH3, LRRC27, NR2F2, CLINT1, NCAPG2, TBL1XR1, CRBN, SLC37A4, LAMTOR4, RPS3A, BLOC1S5, C11orf24, NT5C2, SLC38A9, PSEN1, SFXN2, ANO6, HNRNPH3, RPP38, WNK1, PSMG4, COA1, NAT9, PRR13, FIS1, TMEM230, MTFP1, MAGOH, ATP1B3, PRPSAP1, TGIF2, ANAPC5, SETD4, AMOTL1, MIA2, TMC6, STARD3, GABRP, METTL3, SLC9A6, TOP2B, COMMD4, CDK4, FN1, SON, SLC26A11, ZNF253, EEF1A1, NSFL1C, ARHGEF1, RAB30, C5orf22, SUMO2, FTH1, VEZF1, EEF1B2, TACC2, CUL4A, S100A4, WDR25, STAU1, TPM3, RPL34, BROX, SNRPD2, MED25, CAPG, PTER, MRPL42, SHMT2, ENTPD4, PLEKHA7, R3HDM2, POLR3H, FBXL12, MKNK1, WAC, CHCHD4, CENPK, FAM204A, NUTF2, RWDD3, NR1H3, TMEM53, CKLF, TNIP1, TTLL7, LSM7, POLDIP3, SLAMF7, DMKN, TSGA10, RHOT1, ZWINT, CETN3, TSPAN4, FASTK, RFXANK, HES4, MYO1B, RPH3AL, ARHGAP5, STX2, PLD3, AGO2, CEP57L1, ECHDC1, SRRT, SLC35G2, GATAD2A, NSUN3, PRR7, ORMDL1, RMP64, SLC20A1, RAB31, MBOAT2, SAR1B, ZZZ3, RPL4, LPCAT4, GOSR2, ATP5PF, ZBTB14, COX20, TRERF1, PLCD1, FAM111B, TMEM184A, SSR1, SRP9, RPP40, GSTO1, CFAP68, BRD4, STIP1, USP8, ALKBH6, CNPY2, PLEKHA1, LGALS1, RPL36A, S100A3, CFL1, IST1, GLT8D1, LAMTOR2, CLK1, ADH5, UPF3A, CD44, BIRC2, PAF1, ACOT9, HIPK1, COMMD5, USP4, LENG8, ZBTB35, UBA52, SLC10A3, RBM34, DTWD1, TBCCD1, PRRC1, NABP2, DPH7, PRMT7, RBMS2, U2AF2, UBAP1, AP1G2, ANXA2, RPL29, PRKRIP1, CELF1, PARP8, RFX5, CLK3, DCAF8, PLA2G12A, METTL8, METTL1, SLC25A39, TMC3, RGS20, AKT1S1, RNH1, MBD3, ARHGAP21, TEX264, EHF, ARL1, NCLN, RTRAF, IL32, TMEM267, NEXN, DOK3, PHYHD1, CCDC107, KCTD1, COX5B, C12orf43, PTK2, MIB2, REEP5, BAIAP2, MRNIP, BCHE, AMIGO2, RPS15, PPP2R2A, UBE2K, EPC1, INTS2, ZFP1, MRPL24, NUDCD2, IRF1, CORO1C, TRNAU1AP, SOCS2, IRAK1, RABGGTB, HNRNPLL, CTSA, NTAN1, GIT2, MYL6, AK4, QRICH1, G3BP1, SLC17A9, KAT5, NABP1, OS9, ANAPC7, WNT5B, TPCN1, VPS41, WSB2, KANK2, MRPS6, RASSF7, CCDC50, RANBP3, DMTF1, HYAL3, HMGB1, SRP14, CKAP5, KRI1, DARS1, WDR73, TSN, NDUFA10, SSR3, GPR108, TOX4, FAM149A, GLB1L, ALKBH1, CUL2, YARS1, TSPAN5, NRIP1, PRPSAP2, CD40, MARCHF6, TM4SF19, FKBP14, ABCB9, SOCS4, NUP155, CFLAR, SLC39A9, ZHX3, VDAC2, ESRRA, IVD, ECM1, SNX2, ZBTB7B, SRA1, CPA4, MARCHF7, PEA15, SMARCD1, ODC1, RPL17, TIMM9, GAK, JOSD2, FPGT, SLC39A4, R3HCC1L, H4C14, UBA1, RABL2B, TAF1C, MPP4, ASH2L, PICALM, BABAM1, PPIP5K2, NAA10, FAM107B, ASB1, BECN1, LMBR1, PDHB, TICAM2, EXOC3, MTHFD1L, MCTP1, MACROD1, USB1, GPATCH4, POLR2H, ZCRB1, GLG1, FAM156B, SEPTIN9, SMIM7, DHRS7, FANCI, COX11, SEC11A, DHFR2, SLC36A4, SEPTIN10, KATNBL1, CFAP20, FEZ2, PCBP4, TMEM237, SPHK2, TNPO1, HPGD, CBX5, KMT5C, PFKM, NUMB, CTH, RDH13, DHX9, ANKRD12, ABCF2, UBE2I, TEDC1, CAST, NUDT22, CLOCK, PPP1R35, JADE2, HSF4, CD81, TMEM106B, LAYN, UBTF, PDCD6, TRIT1, VMP1, ACTR6, MRE11, BRPF3, FRMD3, PPM1F, NAA38, TTC32, RPLP1, FADS2, TFAP2A, TVP23B, LSM5, SIRT3, CDYL, GSTK1, NFATC2, CTNNB1, SPG21, ZNF511, EIF2A, SLC30A6, FBXO7, ARHGDIB, ZCCHC10, CXXC5, SFPQ, TCOF1, ZMYND8, CCDC90B, UQCR11, KNTC1, DHRS12, VIM, GMPPA, GTF2H2C, NCOR1, NUP93, STRN3, GPAT3, HAUS4, ATPSCKMT, RPL23A, MPRIP, RPLP0, OMA1, EXT2, HMGN1, GXYLT1, NLRX1, GUF1, MSMP, UQCC6, OXLD1, IFI27, DLGAP5, ZFAND6, GPHRA, LDHA, NOL8, BZW1, PPP6R3, MORF4L2, ATP5MC3, STEAP3, NUP107, AKIP1, TYW3, ZNG1E, TYK2, RNF24, MAP2K7, ARIH1, RNF135, OCEL1
